Paper: PMC6386725
Source: Rummagene, which extracts columns of genes from supplementary tables. Genes are given as human symbols even where the study used another organism, and not in the table's order.

Column: pnas.1818504116.sd07.xlsx-Sheet1-Unnamed_2
Genes (6): INSL5, NOX1, NR1I3, PNLIPRP1, RXFP4, SYCN

Column: pnas.1818504116.sd02.xlsx-Sheet1-Dataset_S2_Genes_that_are_preferentially_lost_in_herbivores
Genes (35): ACOT12, ADAMTS10, ATG2A, C6orf58, CALML3, CLEC10A, COL6A5, DHRS1, HSD17B6, KRT74, LCE1E, MAGIX, MCCD1, MIA3, NAIP, NNMT, PCDHAC1, PLCZ1, PNLIPRP1, POU5F2, RBP7, RNF175, SLC2A9, SNAPC2, STRA8, SYCN, TAS2R30, TCEAL3, TLCD2, TRIM52, TUBA3D, TUBA3E, TUBAL3, ZIK1, ZNF396

Column: pnas.1818504116.sd03.xlsx-Sheet1-Dataset_S3_Genes_that_are_preferentially_lost_in_carnivores
Genes (43): ABHD1, ARHGAP8, BRCA2, C22orf31, CCDC27, CORT, EGFL6, ENAM, FAM221B, FDCSP, GAPDHS, GJE1, GPR33, GSDMA, IFNA21, IL36A, INSL5, MASP2, MGAT4D, NLRP14, NOX1, NR1I2, NR1I3, PHGR1, PKD1L2, PKD2L1, PLA2G2A, PLA2G2C, POM121L2, PRSS50, RIGI, RNASE9, RXFP4, S100Z, SNED1, SPRR1A, TAS1R1, TAS1R2, TEX29, TMT1B, TXNDC2, UGT1A6, ZNF862

Column: pnas.1818504116.sd08.xlsx-Sheet1-Unnamed_1
Genes (5): NOX1, NR1I3, PNLIPRP1, RXFP4, SYCN
